Paper: PMC8059806 (part 21 of 52)
Gene lists read by software from the paper's tables and supplementary files (Rummagene). Names were converted to human gene symbols, whatever the organism studied; row order is not kept.

Column: pone.0249406.s001.xlsx-2285j-Unnamed_1
Genes (2494): AADAT, ABAT, ABCA10, ABCA4, ABCA9, ABCB10, ABCC3, ABCD3, ABCE1, ABCF2, ABHD10, ABHD17B, ABHD17C, ABHD2, ABHD5, ABI1, ABR, ACAD10, ACADM, ACBD3, ACKR3, ACO1, ACOT9, ACSBG1, ACSL1, ACTB, ACTG1, ACTR2, ACTR3, ACVR2A, ACVRL1, ACYP1, ADAM19, ADAM23, ADAMTS2, ADAMTSL3, ADAMTSL4, ADAR, ADAT1, ADAT2, ADCK1, ADCY6, ADCYAP1, ADD3, ADGRD1, ADGRF5, ADIG, ADPGK, ADPRS, ADRB3, ADSS2, AEBP2, AFAP1L1, AFF1, AFF4, AFG3L2, AFTPH, AGFG1, AGL, AGO2, AGPAT5, AGR2, AGTPBP1, AHCTF1, AHCYL1, AHCYL2, AK3, AKAP10, AKAP7, AKAP8, AKIRIN1, AKR1B1, AKT1S1, ALDH18A1, ALDH1A1, ALDH1L2, ALDH5A1, ALDH7A1, ALG10, ALG2, ALKBH1, ALKBH2, ALKBH8, ALX1, AMN1, AMPH, ANGEL2, ANGPTL2, ANGPTL5, ANK3, ANKH, ANKIB1, ANKMY2, ANKRA2, ANKRD10, ANKRD13C, ANKRD17, ANKRD27, ANKRD39, ANKRD46, ANKRD49, ANKRD55, ANKS4B, ANLN, ANP32A, ANP32E, ANTXR2, ANXA11, ANXA4, AOAH, AOC3, AP1B1, AP1S1, AP1S3, APBB2, APC, APH1A, APLNR, APP, APPL2, AQP3, AQP4, AREG, ARF1, ARFGAP3, ARFGEF1, ARFIP1, ARG2, ARHGAP12, ARHGAP30, ARHGDIB, ARHGEF2, ARHGEF25, ARHGEF26, ARHGEF3, ARHGEF6, ARL16, ARL4A, ARL6, ARL6IP6, ARMC1, ARMCX2, ARMCX6, ARPC1A, ARPC5, ARPC5L, ARPP19, ARPP21, ARSB, ART1, ASB15, ASB3, ASB5, ASB7, ASB8, ASF1B, ASH1L, ASNSD1, ATAD1, ATF1, ATG14, ATG4C, ATP13A4, ATP1B4, ATP2A2, ATP5F1A, ATP6AP1, ATP6AP2, ATP6V0A2, ATP6V0B, ATP6V1B2, ATP8B1, ATPAF2, ATXN7L3, ATXN7L3B, AUP1, AURKB, AXIN2, AZI2, AZIN1, B3GAT3, B4GALNT3, B4GALT1, B4GALT6, BAG2, BAG3, BAG5, BAMBI, BAZ1A, BAZ1B, BBS4, BBS9, BCAS4, BCL10, BCL2L14, BCL2L2, BCOR, BEX2, BIN2, BLOC1S2, BLOC1S4, BLOC1S6, BMS1, BNIP1, BNIP2, BOD1, BOD1L1, BOLL, BPTF, BRAF, BRD9, BRMS1L, BSDC1, BTBD10, BTF3L4, BTNL2, BUB1, BUD31, BZW1, BZW2, C17orf67, C1QBP, C1QTNF1, C1QTNF6, C1R, C1S, C2CD2, C3AR1, C5AR2, C9orf40, CA12, CA13, CA3, CA5B, CAB39, CACUL1, CADM3, CALCOCO1, CALCOCO2, CALCR, CALCRL, CALHM4, CALML4, CAMK2D, CAMTA1, CAPN5, CAPZA1, CARMIL1, CASC3, CASP3, CASP6, CASQ2, CAST, CAT, CATSPERT, CAV1, CAVIN1, CAVIN4, CBFB, CBLL1, CBLN2, CBLN4, CBR4, CBS, CBX6, CBY1, CCAR2, CCDC102A, CCDC117, CCDC127, CCDC149, CCDC39, CCDC43, CCDC77, CCDC85A, CCDC90B, CCDC91, CCL2, CCL22, CCL24, CCL4, CCN1, CCN2, CCNA1, CCNA2, CCNI, CCNL1, CCNT1, CCNT2, CCNY, CCR9, CCSAP, CCSER1, CCT5, CCZ1, CD14, CD1A, CD247, CD302, CD36, CD38, CD46, CD47, CD63, CD82, CD86, CD99, CD99L2, CDC25B, CDC25C, CDC40, CDC42EP1, CDC42SE2, CDC45, CDC5L, CDC7, CDCA3, CDCA7L, CDCA8, CDH17, CDH2, CDH23, CDH3, CDK1, CDK11B, CDK16, CDK2AP1, CDKL1, CDKN1B, CDKN2AIP, CDKN2B, CDO1, CDS2, CDYL, CEBPG, CELF1, CELF3, CEMIP2, CENPC, CENPE, CENPQ, CEP120, CEP20, CEP290, CEP350, CEP57L1, CEP85L, CERS2, CETN2, CETN3, CFAP74, CFAP97, CFL2, CGGBP1, CH25H, CHAF1B, CHCHD4, CHD2, CHD3, CHERP, CHMP1A, CHMP2B, CHORDC1, CHP2, CHRNA1, CHST1, CHST12, CHST14, CHST2, CHSY1, CIAO1, CIAO2B, CIPC, CIRBP, CISD2, CITED2, CKAP2, CKB, CLCN7, CLDN11, CLDN12, CLDN16, CLEC1A, CLINT1, CLIP1, CLNS1A, CLSTN3, CLUL1, CLYBL, CMBL, CMC1, CMC4, CMPK1, CMTM2, CMTM4, CMTM5, CNEP1R1, CNGA3, CNIH1, CNOT12, CNOT2, CNOT6, CNOT7, CNOT9, CNP, CNR2, CNTLN, CNTRL, COA5, COBL, COG5, COG6, COL3A1, COL6A1, COL6A3, COL8A1, COLEC12, COLGALT1, COMMD10, COMMD4, COMMD7, COP1, COPS7A, COPS7B, COPS9, COQ7, COQ8A, CORO1C, CORO2A, COX10, CPB1, CPB2, CPE, CPEB3, CPEB4, CPNE1, CPPED1, CPT1B, CPT2, CR2, CRBN, CREBBP, CREBZF, CRIPT, CRISPLD1, CRISPLD2, CRK, CRTC2, CRYBG2, CS, CSAD, CSDE1, CSE1L, CSNK1D, CSNK1G3, CSNK2A2, CSNK2B, CSPG4, CSTF1, CSTF2, CSTF2T, CT47B1, CTCF, CTCFL, CTH, CTNND1, CTPS2, CTSB, CTSC, CTTN, CTTNBP2NL, CTXN3, CUBN, CUEDC1, CUL4B, CUX2, CWC25, CWC27, CXCL10, CXCL12, CXCL13, CXCL6, CXCL8, CXCR4, CXCR6, CXXC1, CYB5B, CYBB, CYCS, CYLD, CYP19A1, CYP27A1, CYP51A1, CYTH1, D2HGDH, DAAM1, DAB2, DAGLB, DAPP1, DAZAP2, DAZL, DBN1, DBNDD2, DCAF11, DCAF12, DCAF17, DCAF6, DCLK1, DCLK3, DCP1A, DCXR, DDAH1, DDB2, DDR1, DDX23, DDX5, DDX6, DEGS2, DEK, DENND10, DENND11, DENND1A, DENND4C, DERA, DGAT2, DGKB, DGKD, DHCR24, DHFR, DHRS11, DHRS13, DHRS7C, DHX40, DHX57, DIP2B, DIS3L, DIS3L2, DKK3, DLD, DLG3, DLG5, DLGAP3, DLX1, DMD, DMP1, DMRTA2, DMTF1, DMTN, DNAH10, DNAH11, DNAJA3, DNAJA4, DNAJB11, DNAJB14, DNAJB9, DNAJC16, DNAJC18, DNAJC22, DNAJC24, DNAJC27, DNAJC30, DNAJC6, DNAL1, DNASE1L2, DNMBP, DOCK10, DOCK6, DOCK9, DOK4, DOLK, DOLPP1, DONSON, DOP1A, DPF2, DPH1, DPH5, DPP9, DPYS, DPYSL2, DR1, DRAM2, DRD2, DSC1, DSCC1, DSE, DSG1, DSN1, DSTYK, DTNA, DTNBP1, DTWD1, DUS4L, DUSP18, DUSP19, DUSP3, DYNLL2, DYNLRB1, EAPP, ECHS1, ECI1, EDEM1, EDEM2, EDNRA, EEF1AKMT3, EEF1E1, EFHB, EFHD2, EFNB1, EGFR, EGR1, EHBP1, EI24, EID2, EIF1, EIF2AK2, EIF2AK3, EIF2AK4, EIF2B2, EIF4E3, EIF4G2, EIF4H, EIF5, ELAC1, ELAVL1, ELK3, ELL3, ELMO1, ELMOD2, ELOC, ELOVL5, ELP3, EMD, EMILIN1, EMP2, ENC1, ENDOD1, ENDOV, ENPP4, ENTPD5, ENY2, EOGT, EPB41L3, EPB41L4B, EPHB1, EPHX4, EPM2A, ERBB3, ERBIN, ERCC6L2, ERI1, ERLIN1, ERLIN2, ERMN, ERP27, ERP44, ESAM, ESCO2, ESM1, ESRRA, ESYT2, ETNK1, ETV5, EVI2A, EXOC5, EXOC6, EXOSC10, EXT2, EXTL2, EXTL3, EYA2, EYA3, F11R, F13A1, F3, F8, FABP5, FAM107B, FAM110A, FAM117A, FAM117B, FAM124B, FAM13A, FAM151B, FAM161A, FAM167A, FAM168B, FAM177A1, FAM193B, FAM234A, FAM3C, FAM53C, FAM81A, FAM89A, FAN1, FANCD2, FARP1, FASN, FBF1, FBLN1, FBLN5, FBRS, FBXL14, FBXL17, FBXO10, FBXO15, FBXO2, FBXO3, FBXO36, FBXO44, FBXO7, FBXO9, FBXW4, FCHO2, FCN2, FECH, FEM1A, FEM1B, FEM1C, FEZF2, FGA, FGB, FGD1, FGF2, FGFR1, FHIP1A, FHL2, FHL3, FIBIN, FITM2, FKBP1A, FKBP5, FKBP9, FKRP, FLCN, FLRT3, FMNL3, FMO2, FMR1, FNTA, FNTB, FOCAD, FOXJ2, FPGT, FRG1, FRMD4B, FRMD6, FRMD8, FSTL1, FTO, FTSJ1, FUBP3, FUS, FUT1, FYB1, FYRD1, G3BP2, GAB1, GABARAPL2, GABBR1, GABRP, GADD45A, GADL1, GAL, GAL3ST3, GALNT6, GAN, GANAB, GARNL3, GART, GATA2, GATA5, GCA, GCK, GCNT2, GCOM1, GDE1, GDF10, GEMIN5, GEMIN8, GFM2, GFOD2, GFRA1, GGA2, GGA3, GGCT, GGCX, GGH, GHRHR, GID8, GIGYF1, GIGYF2, GINS1, GINS3, GINS4, GIPC2, GJA1, GJB3, GJC1, GJC2, GKAP1, GLCE, GLDC, GLO1, GLRX, GLT8D1, GLTP, GLUL, GLYR1, GMCL1, GMFB, GNA11, GNAI2, GNAI3, GNAO1, GNB1, GNB2, GNG10, GNG4, GNG5, GNG5B, GNG7, GNPDA1, GNPTAB, GNS, GOLGA1, GOLGA7, GOLM2, GOLPH3, GORAB, GOSR2, GOT1, GPA33, GPAM, GPANK1, GPC4, GPHN, GPI, GPM6B, GPN1, GPR37, GPR62, GPR65, GPR68, GPR85, GPRASP2, GPX7, GRAMD1C, GRAMD4, GRHL1, GRIA2, GRIPAP1, GRK2, GRK7, GRM3, GRPEL2, GRSF1, GSN, GSPT1, GSR, GSTO1, GTF2F2, GTF2H1, GTF2H3, GTF2H5, GTF2IRD2, GTPBP10, GTPBP3, GTPBP4, GUCY1B1, GXYLT2, GYPB, GYS1, GZMA, H1-0, H1-3, H1-4, H2AX, H2AZ1, H2BC21, HABP4, HACD3, HACE1, HAL, HAO1, HAPLN1, HAUS2, HAUS4, HBB, HCFC2, HDGFL2, HEG1, HELLS, HENMT1, HEPACAM2, HERC4, HERPUD2, HEY2, HHIP, HIBCH, HIF3A, HILPDA, HINT3, HK2, HLCS, HMG20A, HMGB2, HMGCS1, HMGCS2, HMGN2, HMGN3, HMGXB4, HNMT, HNRNPA1, HNRNPA2B1, HNRNPC, HNRNPD, HNRNPDL, HNRNPH1, HNRNPH3, HNRNPL, HNRNPR, HNRNPUL1, HOMER1, HOMER2, HOMER3, HOXA9, HOXC4, HOXD9, HPCAL4, HPN, HPS4, HPS6, HSBP1, HSD17B12, HSD17B3, HSD17B7, HSDL1, HSP90B1, HSPA4, HSPB8, HTATIP2, HTR2A, HUWE1, ID2, ID3, IER2, IER3IP1, IFIT5, IFNAR2, IFNG, IFRD2, IFT22, IFT38, IFT46, IFT54, IFT57, IFT70A, IFT88, IGF2, IGF2BP1, IGF2BP3, IGFBPL1, IGSF21, IKZF2, IL10RB, IL17F, IL1RAP, IL37, IL6R, IMMT, IMPA1, IMPACT, ING2, INO80E, INPP4A, INPP5K, IPMK, IPO8, IPO9, IQCC, IQCK, IQGAP1, IRAG1, IRAK4, IRF1, ISM1, ITCH, ITFG1, ITGA8, ITK, ITPRID2, IVD, IZUMO3, JAG1, JAK1, JAM3, JARID2, JOSD1, JPH1, JPH4, JPT1, JUP, KANK2, KANSL2, KAT7, KBTBD4, KCNA2, KCNB1, KCNC4, KCNE1, KCNE5, KCNIP2, KCNJ10, KCNJ12, KCNJ2, KCNMB1, KCNMB4, KCTD10, KCTD18, KCTD20, KCTD7, KCTD9, KDELR2, KDM6A, KDR, KEAP1, KHDC4, KIAA0319, KIAA0753, KIAA1143, KIF18A, KIF24, KIF2C, KIF3B, KIFBP, KIT, KLF1, KLF10, KLF11, KLF6, KLHL13, KLHL18, KLHL2, KLHL20, KLHL21, KLHL24, KLHL29, KLHL33, KLK6, KMT2C, KMT5A, KNG1, KPNA1, KPNA6, KRAS, KRCC1, KRR1, KRT20, KRT26, KRT34, KRT35, KRT80, KRT82, KRT86, KRTAP11-1, KRTAP4-7, KRTCAP3, KTN1, L1CAM, LACTB, LAMA5, LAMP1, LAMP2, LAMTOR1, LAMTOR3, LAPTM5, LARP1, LARS1, LARS2, LASP1, LAT, LATS1, LBH, LCORL, LCTL, LDAF1, LDLR, LEF1, LEMD2, LEP, LEPROT, LHFPL2, LHX9, LIAS, LIG4, LIMA1, LIMCH1, LIMD2, LIN52, LIN7C, LIPA, LITAF, LIX1L, LLGL2, LMAN2L, LMBR1, LMO2, LNX2, LONRF3, LOXL1, LPCAT4, LPL, LPXN, LRATD2, LRFN3, LRG1, LRIF1, LRP10, LRP12, LRP2BP, LRRC20, LRRC3, LRRC57, LRRC71, LRRFIP1, LRRK1, LRRN4CL, LSM12, LSM14A, LSM3, LSM4, LSM5, LTBP3, LUM, LY6G5B, LYAR, LYPLA1, LYPLAL1, LYRM2, LYZL6, LZTS2, M6PR, MAB21L1, MACO1, MACROH2A1, MACROH2A2, MAD2L1, MAGI3, MAK16, MAL2, MAMDC2, MAN1A1, MAN1C1, MAN2A1, MAP2K3, MAP2K6, MAP3K5, MAP4K5, MAP6D1, MAPDA, MAPK14, MAPK1IP1L, MAPK8, MAPKAPK3, MARCHF3, MARCHF7, MARCHF8, MARCKS, MARK1, MARVELD1, MARVELD3, MASP1, MAT1A, MAT2A, MATR3, MBD2, MBD3L1, MBD4, MBL2, MBLAC2, MBNL1, MC2R, MC4R, MCC, MCFD2, MCL1, MCRIP1, ME1, MED10, MED11, MED12, MED13L, MED14, MED19, MED27, MED30, MEF2A, MEOX1, METAP1, METTL14, MFAP2, MFAP3, MFAP5, MFNG, MFRP, MGAT1, MGST2, MIA3, MICALL1, MID1, MIEF1, MIER1, MIMS1, MINK1, MIS18A, MIS18BP1, MITF, MKNK1, MME, MMP15, MMP16, MMP7, MOB1A, MOB3B, MOB4, MOCS1, MOCS3, MOK, MON1B, MORC3, MORF4L2, MORN5, MOSPD1, MPC1, MPDZ, MPP7, MPZL1, MPZL2, MPZL3, MRAS, MREG, MRGPRF, MRPL10, MRPL44, MRPL51, MRPL52, MRPL53, MRPS21, MRPS5, MRS2, MRTFB, MSL1, MSMO1, MSN, MSR1, MTA1, MTA2, MTARC2, MTCH2, MTCP1, MTF1, MTFR1L, MTFR2, MTHFS, MTMR10, MTMR3, MTMR4, MTMR6, MTMR7, MTO1, MTPAP, MTRR, MTSS1, MUC21, MUL1, MUSK, MX2, MXD1, MYB, MYCBP, MYF5, MYF6, MYL1, MYL12B, MYLIP, MYO10, MYO1B, MYO1C, MYO1D, MYO6, MYOF, MYOG, MYOM2, MYOZ3, NAA35, NAA50, NAB1, NACC1, NAGPA, NAIF1, NAP1L4, NAP1L5, NAPB, NARF, NAT14, NCAN, NCAPD2, NCBP1, NCBP2, NCF2, NCK1, NCK2, NCKAP1L, NCOA4, NDEL1, NDFIP2, NDRG1, NDRG4, NDUFB5, NDUFS1, NECAP1, NEDD9, NEIL2, NEK3, NEK4, NET1, NETO1, NEU1, NFE2L1, NFE2L2, NFKBIZ, NGDN, NGLY1, NHLRC2, NICN1, NID2, NIP7, NIPAL2, NIPSNAP1, NIPSNAP2, NKRF, NKX2-1, NLGN2, NLGN3, NLK, NMD3, NOAZFP, NOCT, NOD2, NOL10, NOL4, NOL8, NOLC1, NOP10, NPC1, NPC2, NPEPPS, NPLOC4, NPM3, NPNT, NPY1R, NR1I2, NR2C2AP, NR2E1, NR2F2, NR4A3, NRAS, NRBP2, NRM, NRN1, NRP1, NRSN1, NRXN2, NSD3, NSDHL, NSFL1C, NSL1, NSMAF, NSMCE2, NSUN3, NSUN4, NSUN6, NTF3, NTNG2, NTPCR, NUCKS1, NUCLEOLIN, NUDT11, NUDT3, NUDT4, NUDT9, NUP107, NUP133, NUP210, NUP54, NUP58, NUP93, NUPR2, NXPH2, OAZ2, OBI1, OCIAD1, OCIAD2, OCLN, OCRL, OGA, OGFOD1, OGT, OMA1, ORAI3, ORC5, ORMDL1, ORMDL2, OSBP2, OSBPL2, OSGEPL1, OSTM1, OTUB1, OTUD4, OTULIN, OTX2, OVOL1, OXCT1, OXLD1, OXR1, OXT, P2RY12, P3H1, P3H2, P4HB, PABIR1, PABPC4, PABPC5, PABPN1, PACC1, PACRGL, PACSIN1, PACSIN2, PAK1, PALM2AKAP2, PANK3, PAOX, PAPOLA, PAPOLG, PAPSS1, PAQR3, PAQR4, PARD6A, PARD6G, PARG, PARP1, PARP11, PATJ, PATL1, PATZ1, PAXBP1, PAXIP1, PBK, PCBP1, PCBP4, PCDH8, PCDHA13, PCGF2, PCGF5, PCM1, PCMTD1, PCSK7, PCYOX1L, PCYT2, PDCD4, PDE1B, PDE4B, PDE6D, PDGFRA, PDHX, PDIA3, PDIA6, PDK4, PDLIM1, PDRG1, PDSS2, PDXDC1, PDZD7, PDZD8, PEA15, PEAR1, PECAM1, PEF1, PEG10, PELI1, PELO, PEX10, PEX12, PEX13, PEX2, PEX26, PEX5, PFKFB2, PFKFB3, PFN1, PGAM1, PGAM5, PGAP3, PGAP4, PGD, PGM1, PGM5, PGRMC1, PGS1, PHC1, PHETA2, PHF12, PHF2, PHF23, PHF7, PHKB, PHLDA1, PHLDB2, PHTF1, PHYHIP, PHYHIPL, PI15, PIAS3, PIGH, PIGK, PIGM, PIGN, PIK3IP1, PIK3R2, PIM2, PIM3, PIMREG, PIP5K1A, PITPNB, PITX3, PKD2, PKM, PKN3, PLA2G12A, PLA2G15, PLA2G2A, PLA2G4D, PLA2R1, PLAAT1, PLAU, PLCB3, PLCD1, PLEKHA1, PLEKHA5, PLEKHA6, PLEKHB2, PLEKHG4, PLIN1, PLPPR2, PLSCR3, PLTP, PLXDC1, PLXDC2, PLXNB2, PMM2, PMP2, PNKD, PNMA2, PNOC, PNPO, PNRC1, PNRC2, POFUT2, POFUT3, POGK, POGLUT1, POGZ, POLD3, POLDIP3, POLE3, POLR1C, POLR1D, POLR1F, POLR2J, POLR3A, POLR3GL, POLR3H, POMK, POMP, POP4, POPDC2, POU2AF1, PPARA, PPARG, PPARGC1A, PPIC, PPIE, PPIL4, PPM1B, PPM1G, PPM1K, PPP1CB, PPP1CC, PPP1R10, PPP1R14C, PPP1R16B, PPP1R18, PPP1R21, PPP1R35, PPP1R3C, PPP1R8, PPP2R1A, PPP2R3A, PPP2R5C, PPP4C, PPP6R3, PQBP1, PRAME, PRCP, PRDM1, PRDM8, PRDX6, PRELID2, PRELP, PREPL, PRKAB1, PRKACA, PRKACB, PRKAR2B, PRKCB, PRKRA, PRLR, PRMT1, PRMT2IP, PRMT5, PRND, PRNP, PRPF18, PRPF19, PRPF38A, PRPF40A, PRPF6, PRR15L, PRR3, PRRT1, PRSS12, PRSS35, PRSS8, PRUNE1, PRUNE2, PRXL2C, PSAP, PSAPL1, PSD3, PSEN1, PSMA1, PSMB5, PSMC2, PSMD1, PSMD12, PSMD6, PSME4, PSPH, PTBP1, PTDSS1, PTGER4, PTGES, PTGES3, PTGS2, PTK2, PTK7, PTPRG, PTPRH, PTPRK, PTPRZ1, PTX3, PUF60, PUM1, PUSL1, PWP1, PYROXD1, PYROXD2, QRSL1, R3HDM4, RAB10, RAB11B, RAB18, RAB28, RAB2B, RAB30, RAB33A, RAB35, RAB39B, RAB3C, RAB3D, RAB40C, RAB4A, RAB6A, RAB8B, RABEP1, RABGAP1, RABGAP1L, RABGEF1, RABL3, RAC1, RAC2, RAD1, RAD21, RAD23A, RAD51, RAD51D, RAD9A, RADIL, RADX, RALGAPA1, RALGAPB, RALY, RANBP10, RANBP3, RANBP9, RAP2A, RAP2B, RAP2C, RAPGEF4, RAPGEF6, RARA, RASAL3, RASD1, RASEF, RASGEF1B, RASGRP1, RASL10A, RASSF2, RASSF5, RAVER1, RB1, RB1CC1, RBBP4, RBBP5, RBFOX3, RBL1, RBL2, RBM14, RBM17, RBM4, RBM46, RBM5, RBM7, RBMS2, RBX1, RCAN3, RCBTB1, RCBTB2, RCC2, RCE1, RCL1, RCN2, RCOR3, RDH13, RDH14, RDX, REEP1, REEP3, REEP5, RELCH, REM1, REPS1, RER1, REXO2, RFC5, RFK, RFX4, RFX7, RGS13, RGS16, RGS22, RHOJ, RHOU, RICTOR, RILPL1, RIMS2, RIN1, RIOK3, RIPK4, RIPOR1, RIPOR3, RIT1, RLBP1, RMND5A, RNASEK, RNF10, RNF11, RNF111, RNF126, RNF128, RNF14, RNF167, RNF168, RNF183, RNF185, RNF19B, RNF20, RNF44, RNF6, RNFT1, ROBO1, ROR2, RP2, RPA1, RPE65, RPL15, RPL22L1, RPL26L1, RPP14, RPRD1A, RPRD1B, RPS26, RPS6KA5, RPUSD4, RRM1, RRM2, RRN3, RRP36, RRS1, RSPRY1, RSRC1, RSRC2, RSRP1, RTF1, RTN1, RTN4, RUBCNL, RUMY1, RUNDC3B, RUNX1T1, S100A5, S1PR1, SACK1D, SAMD8, SAP130, SAP30, SARM1, SARNP, SASH3, SATB1, SBDS, SBF2, SCAF11, SCAMP2, SCAMP4, SCARB1, SCARB2, SCD5, SCFD2, SCIN, SCN2A, SCN4B, SCO1, SCYL3, SDC1, SDCBP, SDHAF1, SDHAF3, SDR42E1, SDS, SEC13, SEC16B, SEC22B, SEC23A, SEC24A, SECTM1, SEH1L, SELENOK, SELENOT, SEMA4D, SEMA4F, SEMA6D, SENP3, SENP6, SEPHS1, SEPTIN3, SEPTIN7, SEPTIN8, SERPINA11, SERPINA12, SERPINA5, SERPINE1, SERTAD3, SERTAD4, SETD9, SETMAR, SF1, SF3B1, SFRP1, SFSWAP, SFT2D1, SFT2D2, SFXN5, SGCB, SGCE, SGCG, SGK1, SGMS2, SGO2, SGPL1, SGSM1, SGSM3, SH2B3, SH3BGRL, SH3BP4, SH3BP5L, SH3GL2, SHISA2, SHOC2, SHQ1, SIAH1, SIAH2, SIK2, SIK3, SINHCAF, SIRPA, SIRT6, SIX1, SKAP2, SLAIN1, SLBP, SLC10A4, SLC11A2, SLC12A3, SLC12A5, SLC13A4, SLC14A1, SLC16A1, SLC16A6, SLC17A7, SLC19A3, SLC1A1, SLC1A3, SLC22A23, SLC22A5, SLC25A20, SLC25A24, SLC25A25, SLC25A26, SLC25A29, SLC25A41, SLC25A51, SLC27A1, SLC28A1, SLC28A3, SLC29A1, SLC2A1, SLC2A2, SLC2A3, SLC2A8, SLC30A6, SLC30A7, SLC31A1, SLC35A2, SLC35A5, SLC35B1, SLC35B2, SLC35E1, SLC35G2, SLC38A2, SLC38A3, SLC38A4, SLC39A14, SLC39A9, SLC40A1, SLC43A3, SLC44A2, SLC49A4, SLC4A7, SLC52A3, SLC5A6, SLC5A8, SLC6A1, SLC6A2, SLC6A9, SLC7A6, SLC7A6OS, SLC7A8, SLC9A4, SLC9A6, SLCO1A2, SLCO2B1, SLMAP, SLTM, SLU7, SMAD1, SMAD5, SMAD9, SMARCA1, SMARCA2, SMC6, SMG7, SMG8, SMO, SMPX, SMTN, SMTNL2, SMYD1, SNAI1, SND1, SNRNP40, SNRPD2, SNRPD3, SNRPE, SNRPF, SNX12, SNX18, SNX2, SNX20, SNX22, SNX24, SNX4, SOAT1, SOBP, SOCS4, SOCS5, SOHLH1, SON, SORBS1, SORL1, SOX5, SP1, SP140L, SP2, SP3, SPAG9, SPARC, SPAST, SPATA2, SPATA22, SPATS2, SPCS1, SPG21, SPIN1, SPOCK1, SPON1, SPRED1, SPRY1, SPSB1, SPSB3, SPTBN5, SPZ1, SRBD1, SRD5A1, SRFBP1, SRP14, SRPRB, SRSF1, SRSF6, SRSF9, SS18L1, SSBP2, SSBP3, SSPN, SSR1, SSR2, ST13, ST6GAL2, ST7, ST7L, STAMBP, STAR, STARD13, STARD4, STAT3, STIM1, STIMATE, STING1, STK24, STK26, STK36, STK38, STK38L, STK40, STMP1, STN1, STON1, STRA6, STRAP, STRIP1, STRN3, STX16, STX17, STX6, STX7, STXBP1, STYK1, SUB1, SUDS3, SUMO1, SUMO3, SUPT7L, SUPV3L1, SV2B, SVOP, SWAP70, SYAP1, SYNC, SYNE2, SYNGR2, SYP, SYPL1, SYT11, SYT13, SYT4, TACC3, TADA2A, TADA3, TAF11, TAF8, TAF9, TAGAP, TAGLN3, TAL1, TAMALIN, TANK, TARDBP, TATDN3, TBC1D1, TBC1D14, TBC1D2, TBC1D20, TBCC, TBCEL, TBX18, TBX19, TCF12, TCF3, TCF7, TCHHL1, TCHP, TCL1B, TCOF1, TCP11L2, TDG, TEAD3, TEC, TEK, TENT4A, TESPA1, TEX14, TF, TFAP2C, TFAP4, TFF2, TFR2, TGFBR1, TGFBR2, TGFBRAP1, TGIF1, TGM2, THAP1, THAP11, THAP5, THAP6, THBD, THOC1, THOC5, THUMPD2, TIA1, TIE1, TIFA, TIGAR, TIMCC, TJAP1, TJP2, TKFC, TKTL2, TLCD2, TLCD5, TLE3, TLK2, TM2D1, TM7SF3, TM9SF1, TM9SF3, TM9SF4, TMBIM6, TMCC1, TMCC3, TMCO5A, TMED1, TMED10, TMED4, TMEM106B, TMEM109, TMEM11, TMEM120A, TMEM128, TMEM139, TMEM140, TMEM144, TMEM14A, TMEM169, TMEM170A, TMEM184A, TMEM184C, TMEM185A, TMEM185B, TMEM203, TMEM213, TMEM216, TMEM217, TMEM218, TMEM220, TMEM231, TMEM234, TMEM25, TMEM38A, TMEM41A, TMEM41B, TMEM43, TMEM50A, TMEM50B, TMEM54, TMEM63A, TMEM63B, TMEM65, TMEM68, TMEM81, TMEM9B, TMOD1, TMOD2, TMPO, TMT1A, TMTC4, TMUB2, TMX2, TMX3, TMX4, TNC, TNFRSF1B, TNFRSF21, TNFSF14, TNFSF8, TNKS2, TOB2, TOLLIP, TOMM20, TOP2B, TOP3A, TOR1A, TOR1AIP2, TOR3A, TOX, TOX2, TOX4, TP53, TP53BP1, TP53RK, TPD52L2, TPM3, TPP2, TPST2, TPX2, TRA2B, TRAF3IP3, TRAF6, TRAPPC11, TRAPPC2L, TRAT1, TRERF1, TRIAP1, TRIB2, TRIM11, TRIM2, TRIM28, TRIM32, TRIM49, TRIM52, TRIT1, TRMT13, TRMT5, TRNT1, TRPM6, TRPS1, TRRAP, TSEN15, TSLIG3A, TSNAX, TSPAN12, TSPAN13, TSPAN14, TSPAN33, TSPAN7, TSPYL1, TSPYL4, TSR2, TTC13, TTC14, TTC17, TTC19, TTC3, TTC33, TTC7B, TTC9C, TTLL11, TTLL3, TTPAL, TTYH2, TUBAL3, TUBD1, TUBGCP3, TUBGCP5, TULP3, TWSG1, TXNDC9, TXNIP, TXNL4A, TXNL4B, TXNRD1, UBE2B, UBE2C, UBE2D1, UBE2D4, UBE2E2, UBE2G1, UBE2H, UBE2J2, UBE2O, UBE2V1, UBE2W, UBE2Z, UBE3A, UBE3C, UBL3, UBN1, UBR5, UBR7, UBTD1, UBXN2A, UCK1, UCN, UEVLD, UGDH, UGT8, UHRF1, UIMC1, ULK2, ULK3, UNG, UPB1, UPF3A, UQCC1, UQCC2, UQCC4, URB2, URI1, USF1, USO1, USP10, USP14, USP16, USP28, USP38, USP40, USP46, USP47, USP53, UTP11, UTP14A, UTP15, UTP20, UTP23, VAPA, VASH1, VASH2, VASN, VASP, VCAM1, VCL, VCPKMT, VDAC1, VEGFC, VEZF1, VIPAS39, VKORC1L1, VMA12, VMA21, VMA22, VMAC, VMP1, VPS26A, VPS26C, VPS35, VPS36, VPS37A, VPS45, VPS4A, VPS4B, VRK3, VSIG1, VSIG4, VSX1, VWA1, WASF3, WASL, WDFY2, WDR1, WDR43, WDR44, WDR48, WDR75, WDR89, WEE1, WIPF1, WIPI2, WTAP, WTIP, XPO1, XPO4, XPR1, XRN2, XYLB, YAF2, YARS1, YBX1, YBX3, YES1, YIPF2, YIPF6, YIPF7, YME1L1, YOD1, YTHDF3, YWHAE, YWHAG, ZAP70, ZBTB21, ZBTB25, ZBTB43, ZBTB7B, ZBTB9, ZC3H10, ZC3HC1, ZCCHC3, ZDHHC14, ZDHHC17, ZDHHC20, ZDHHC21, ZDHHC3, ZDHHC9, ZFAND2A, ZFAND4, ZFAND5, ZFAND6, ZFP36, ZFP36L1, ZFX, ZHX1, ZIC2, ZMAT2, ZMAT4, ZMYM5, ZMYM6, ZMYND11, ZNF148, ZNF189, ZNF226, ZNF266, ZNF286A, ZNF3, ZNF34, ZNF345, ZNF35, ZNF362, ZNF383, ZNF384, ZNF385A, ZNF410, ZNF483, ZNF500, ZNF502, ZNF512, ZNF521, ZNF527, ZNF555, ZNF567, ZNF644, ZNF691, ZNF706, ZNF740, ZNF750, ZNF75A, ZNF784, ZNF789, ZNF891, ZNHIT3, ZNRF2, ZPBP2, ZRANB1, ZRANB3, ZSCAN2, ZSCAN21
